Paper: PMC11223987
Source: Rummagene, which extracts columns of genes from supplementary tables. Genes are given as human symbols even where the study used another organism, and not in the table's order.

Column: res-135-335-s002.pdf-0-Unnamed_0
Genes (29): APOF, CLU, APOH, PLTP, SERPINA1, APOC3, APOD, HPR, APOA2, APOM, APOE, LCAT, PON1, PCYOX1, APOA4, APOA1, APOL1, LPA, APOC4, CETP, SAA4, HBB, APOC1, SERPINA4, HP, PON3, APOC2, APOB, ALB

Column: res-135-335-s003.xlsx-Figure_S2-Unnamed_1; res-135-335-s003.xlsx-Figure_S2-Unnamed_5
Genes (73): PM20D1, PON1, APOM, SAA4, ITGAM, CFHR2, SCN2A, FGG, TFPI, PRDX2, APOA4, APCS, C3, APOA2, HSPA5, LCAT, GC, SAA2, ITGB2, B2M, FGA, ANTXR1, RAB10, PLTP, MB, TTR, SAA1, NAPSA, TF, CLU, FGB, APOD, AHSG, PON3, CA1, PZP, CYB5A, APOH, APOB, ALB, VCAM1, GPLD1, RBP4, MBL2, SLC25A19, APOA1, APOC4, CST6, PF4, ICAM1, SFTPB, ANTXR2, SERPINC1, CFH, ITGA2, APOE, PCYOX1, KNG1, APOC3, PSAP, GPX3, C4B, ITIH4, PPIC, APOC2, SCGB1A1, FABP3, SELL, THBS1, RLN2, APOC1, HBZ, BLVRB
